Gene lists read by software from the paper's tables and supplementary files (Rummagene). Names were converted to human gene symbols, whatever the organism studied; row order is not kept.

Genes (34): LRP1 METRNL SIPA1 PCDHGA12 SH3GLB2 MAZ NUCB1 FOSL1 PDK4 XPNPEP2 SBF1 ANGPTL4 TGFB1 IMPA2 PRKCSH BGN SZT2 CSF3 ARHGAP35 IGFBP4 ADGRB2 PLIN2 ELN REPIN1 SMOX HSPG2 HAS1 ZNF580 MAPK7 ZNRF1 COL5A3 VTN CLIP3 EDNRB
Column: 579.nxml--Gene_symbol
Caption: (Supplementary Table 3, found in the online appendix), and only 35 genes were induced (**Table 1**)  Genes induced by both palmitate and linoleate in human myotubesANGPTL4CSF3PDK4BGNADFPSIPA1ELNPCDHGA12SMOXIGFBP4MAZLRP1HSPG2COL5A3BAI2XPNPEP2TGFB1CLIPR-59ZNF580VTNGRLF1NUCB1HAS1ZNRF1IMPA2EDNRBSH3GLB2METRNLSBF1PRKCSHMAPK7REPIN1FOSL1TGIFKIAA0467

Paper: PMC2646056
